Paper: PMC13793229 (part 2 of 2)
Gene lists read by software from the paper's tables and supplementary files (Rummagene). Names were converted to human gene symbols, whatever the organism studied; row order is not kept.

Column: 41467_2026_78816_MOESM1_ESM.xlsx-14_sVariant_Annotations-gene_symbol
Genes (1461): GPATCH2L, RELCH, DNAJB11, MLH3, EIF3E, NMRK1, MARK2, CD96, NLRP12, NAAA, TASOR2, M6PR, ETFA, ASPH, PHTF1, CCDC81, TP53I13, NOTCH2NLC, DDTL, ITPR2, SFXN2, PRR14L, TEX10, SRP19, TXNRD1, EHBP1L1, RAB5C, IFI27, KIR2DL4, AFF1, IGF1, SMCHD1, CNST, B3GAT2, PDSS1, PTPRC, SYNE3, C11orf21, UBXN4, CDK5RAP2, POLE, PTPRE, CTSB, PLB1, CDK7, OR6N2, MICAL2, NBAS, PPIG, HPSE2, USP16, THEMIS, MALRD1, ZNF69, TTC13, DPY19L3, DDX49, CD44, PSMB9, SETD4, MAPK1, ABCA7, NT5C3B, TBC1D8, ALAD, ATP23, ADCK2, RPAP1, IL32, FKBP5, DYM, ZNF805, CHRNA1, ARSB, SIRPB1, NSD3, IER5, GK5, MOB1B, RFWD3, ADGRG3, ZNF468, RASSF2, SLC22A5, RNF144A, DIP2A, C9orf78, KDM5A, SLC2A1, KPNA5, ARHGAP33, ULK3, RLF, DIO1, GOLGA8A, CALB1, SLC2A9, PARVG, HIVEP3, FRY, HIVEP2, MFN2, SPATA1, SETX, SP4, REXO1, SHC4, XPO6, TSPO, MRPS10, TAMM41, PTK2B, STK11, MED23, ZNF880, METTL15, SART3, THUMPD1, TIFA, PPP3R1, DNMBP, ZNF438, RUBCNL, TLE5, CD300C, GOSR2, FRMD4A, SLC22A16, TBXAS1, DCAF17, GJB7, CD36, SMARCAL1, OSTF1, LIN52, CTSH, TULP4, INPP1, TBC1D7, PRSS33, ABCC4, RNGTT, GET1, LPP, IL1R2, LIAT1, ERAP1, CNNM4, ARID4A, FAM153A, MAK, LRRC9, MMAB, FUCA1, SLC35E2B, CA1, LINS1, BCKDHA, CD226, RUFY1, GCFC2, ADGRE1, SUB1, HDLBP, XKR8, PIP4K2B, ST7L, NUDCD2, PRPSAP1, TFDP1, SLC44A4, LRPPRC, NT5C2, PPIE, USP33, KIF20B, ZNF91, SCG5, MYRIP, QNG1, SLC25A37, DDX60L, DGKD, S100A3, NAB1, PLAA, ALOX15, SPAG1, DLG1, KLF12, INTS4, ATAD2, LIG1, ITGB3BP, RAB40C, TRIM24, SMC1B, ZFAND1, RGS6, SRP9, METTL8, ALDH6A1, ICAM3, ACOT13, CPEB4, SELP, CAPN15, GOLT1B, TTC39C, GDAP1L1, IFNAR1, FAM120B, ZNF429, TRPS1, NLRP1, ZNF589, CD8B, ERCC6L2, KLF3, AP5S1, KIAA0586, NSD1, RTN4RL1, DRC8, ZDHHC6, POLM, FOXJ3, MORC1, DYRK3, SAMD3, MS4A6E, USP25, BAZ2B, SLC15A4, FBXW7, VIRMA, SP140, AHRR, PARP11, ANKRD60, COL18A1, CD2AP, ZNF529, COA1, NECAP1, CEP20, TDRD9, PXYLP1, THADA, ERN1, OBSCN, MFSD1, ZNF718, GCM1, GFRA4, SPRYD7, LGI2, TANK, BLOC1S2, SLC3A1, FOXN3, ST3GAL1, HAGH, KARS1, OPTN, THEMIS2, FDPS, TC2N, DENND2B, EEF1AKMT2, ATP2B4, NEK5, ZFP2, CSGALNACT1, BABAM2, LTN1, CYB561A3, D2HGDH, EBF4, CFLAR, MS4A5, CARS1, ELOVL5, BRD9, ATOSA, GZMB, BNIP2, ASH1L, ZFYVE27, QKI, SERPINA1, SYNRG, SLC33A1, LY9, BANK1, P4HA2, RBM39, TK2, STRN3, ZNF627, FGD4, EXOC4, TGM7, CLEC2B, DEPDC5, SH3BP5, MARK3, VASP, ATL1, NFIA, ZNF79, PRPSAP2, PAX8, KPNA1, PADI4, ELF1, RPS9, ZNF266, STXBP5L, YWHAQ, SIRT1, CAT, KMT2E, NEIL2, FIGNL1, WDFY4, KSR1, AKAP13, IL1RAP, GSDMD, SETDB2, FURIN, FCGR3B, CCDC150, PHF20L1, CDK19, CCNY, ATP9B, PTGS1, CFAP74, TMEM63B, FCRL5, CDK11A, CCDC125, SEC13, SKAP1, PRKCD, EIF2AK1, PSD4, KLRK1, ACSL6, ARAP2, ZNF746, RPS6KB2, TAF2, IPCEF1, TMPRSS6, FPR2, DCP2, VSIG10L, ZNF528, HSD17B11, TVP23C, ANXA3, PIEZO1, TPGS2, EXOC7, GYPA, RAPH1, B4GALT2, CX3CR1, ZSCAN21, WDFY2, ZNHIT1, CD300A, KIAA0040, UGGT2, GPRC6A, LPCAT2, NIPSNAP3B, L3HYPDH, FSD2, FAM76B, CDC42SE2, FCAR, GANC, KDM4C, HERC1, KIAA0319L, HEATR1, EFCAB13, PMF1, ICE2, MED13L, CLC, WLS, ATXN1L, DAP3, MAPK8IP3, SDCCAG8, DMC1, CCDC117, TYW1B, LOXL2, PRKCB, PTPN9, CCDC57, MANBA, CHI3L1, SLC17A9, DNAJC3, PDHX, EMSY, ITPR1, SLC22A15, GYPC, ULK4, SLC7A13, MTIF3, CDKN1A, SMG1, HACD4, TEPSIN, DLG2, C11orf65, KCNAB2, NEB, WDR37, FECH, SH3YL1, NARF, PI4K2B, NAIP, KCNN2, TRIM14, KDM4A, VAPA, NSMCE2, MGAT5, ENTPD1, TMEM70, LCE1F, CAMTA1, MYO15B, DNM2, SCAMP5, PRR5L, ALG8, GLI1, PARP15, SULF2, JAZF1, PGGHG, PATL2, DCDC1, AP3S1, UNC80, PAAF1, ANKHD1, UBE2K, ARHGAP26, UHRF2, TCF19, CCR4, TAPBPL, ZNF236, NLRP10, DNAH11, FEZ2, RCBTB1, GAREM1, BRD3, ABCB10, RBL2, DNAJA3, XAF1, TLR6, ZC3HAV1, PARP4, MCOLN2, PCTP, LARP4, METTL2B, IL21R, CDK12, SMAD5, SNRPB2, SRP72, AVIL, SLC38A1, CLEC12A, SUCLG2, ATPAF2, CACNA1D, MED12L, IFI44L, MPHOSPH9, HELQ, CTNNB1, XYLT1, FAM227A, MIER1, LILRB2, LARGE1, EPB41, LONP1, LIN54, PCM1, RRP1, DMAC2L, VPS54, TMEM91, SEMA4D, CCT3, APBA2, VRK1, CABIN1, NRIP1, TMC5, KLRG1, RHOA, BTNL8, PCSK7, CLEC7A, MINDY1, HLA-DQA1, SGPP1, STAT5B, FCHO2, DENND3, KLHDC4, ADGRE3, RORA, SPTB, HPCAL1, SLC25A48, MPRIP, CEACAM3, NBPF12, CNTLN, PFKFB3, SIGLEC10, TRIM58, OCM2, GREB1L, ATF6, NOMO1, ARHGAP15, VSTM1, FRS2, SNX13, LMBR1, OPA1, GOLGA8B, IL7R, NBPF9, NDUFS4, CD3G, KANK2, PCNX1, POLR3G, PXDNL, RHOT2, TCP11L2, MRPL11, ABRAXAS1, ATAD3B, SETD2, DOCK5, VNN2, CNOT6L, TEP1, SNX19, FAM171A2, ABCA1, LRRC32, MMACHC, SNPH, SEC22A, YIF1B, GOLGA3, PREX1, USP3, UBASH3A, RACGAP1, FLCN, OXNAD1, MPZL3, LCP2, UBE2R2, ANKRD11, ZNF586, TFRC, CTSC, RNF111, GABARAPL2, ZNF585B, FAM204A, UBE2F, VAV3, YME1L1, AKAP7, SLC25A29, HCK, HLA-DPB1, BOD1L1, NUP98, ITIH1, KLRD1, CLEC17A, PTGER2, GON4L, MCM5, ERICH1, RBFOX3, LNX2, CHD6, INTS14, RBM25, TMEM43, ARHGEF28, RCSD1, GGCX, PRELID2, NBN, ERVH48-1, ELMO1, CHUK, TES, SWAP70, TBC1D31, CLSTN3, DNAJB6, CERS5, TUB, MAP3K20, SNIP1, PPP4R2, SPECC1, SLU7, LY75, ARF4, PRKRIP1, PSMD13, CMC1, POC1B, GPR155, CYLD, NIPAL2, TELO2, FNDC1, WASHC3, KYAT3, PPP3CC, MS4A3, FAM25G, CYFIP1, MAPKAPK5, CNPY2, SAMD9L, MBD5, NCAPG2, ZDHHC17, ZC3H11D, NOTCH2, TTC34, RABEP1, MAN2A1, NFKBIL1, GP6, CARS2, HSD11B1, STAR, MGAM, SLC15A5, SQOR, CAMKMT, MMP25, CCDC66, APOC4, MYORG, ADNP, NUP50, CCDC14, ATE1, PCGF3, FMNL2, SAR1A, DCAF1, ZNF419, POLI, SLC39A8, SRBD1, SNX20, ZNF410, TRAPPC9, TRAK2, EPHB2, RYR1, RNF183, GNB1, CNN2, RNF182, TMEM71, IL18R1, SCAF1, STAU2, BAZ2A, POM121C, TMEM128, NMRAL1, EFHD2, RSRP1, HOXC10, KLHL24, GIN1, MTNAP1, MBP, ELOVL7, RABGAP1L, NCOA2, OAS2, ATP11B, AOAH, ARHGAP27, PTH2R, CD164, RPSA, PCGF6, UBE4B, UBE2J1, MKNK1, SUMF1, EFCAB14, LARP1, CHST15, AGO2, ATP8B4, HECTD4, ENGASE, FGFR4, TCIRG1, RPS6KA5, IQSEC1, SPIRE2, SPNS1, RIC1, SLC25A26, ARL6IP4, PIBF1, AP3M1, YJU2, EPHA10, NPRL3, SLC38A9, KLHL2, OAS1, RAP1A, HERPUD2, ATXN2, FAS, TLCD4, SCUBE2, PRH1, KGD4, HSPBAP1, FAM162B, MICU1, RBM23, FAM161B, STMP1, LAIR1, PACC1, TUBGCP4, MYRF, COL6A6, PLCG2, SRD5A1, ACSF3, SIGLECL1, ZFP91, CD180, FHIP2A, RBIS, TLR1, TWSG1, MCTP1, ADIPOR2, TMEM131L, KAT2B, TNFSF13B, CBLB, ADGRE2, C1orf105, COX6C, ADAT2, ITGB2, EIF2AK4, MAP2K3, TFB1M, DNAJC17, NUDT2, NCKAP1L, ZNF773, NPHP3, FYN, SLC38A6, GJC3, ST6GALNAC6, SMAP2, OSER1, LEPR, SMG9, TTN, LIPA, COL28A1, WDR35, ARHGEF12, APOBR, DIDO1, TTC12, PIM3, CUX2, NLRC5, SHLD1, CYFIP2, CARD8, PCDH12, GSTM2, FLVCR1, SLC6A16, WARS1, COA6, BBS9, USP45, SRGAP2, CDKAL1, ZNF211, UBXN1, SENP7, SH3TC1, TMEM230, SEC22C, PLCL2, NLRP5, RETREG1, SHLD2, OIP5, WNT3A, MAN1B1, SGTB, ZNF568, TYW3, PACS2, STON2, BLTP1, INPP4B, STK38L, DHX40, RER1, TMEM154, EVI5, SAT2, SV2C, PLCB1, AHNAK, PSMG4, FKBP15, ARPC1B, YBEY, CD300LF, YIPF1, ADAM10, ACP3, PLEKHB2, WFDC1, TMEM106B, ASCC1, UBE2H, NUP107, MYO18A, ST6GAL1, SLC38A10, TRIP12, MAST4, CYRIB, AMFR, ZBTB4, SPTLC1, APOL2, CHPT1, MOGS, CDC42BPA, ZFP90, ADAM28, SP100, PIP5K1A, CYP3A5, SLC36A1, NGDN, SIPA1L2, PEAK1, PIGS, HSBP1, RPTOR, ACCS, PCED1B, QPCT, SBK1, INPP5E, EIF3G, PABPN1, GCNT1, XRN1, WASHC1, HK3, ZDHHC21, GMIP, NINJ2, PARP2, ZNF367, CPT1B, TMBIM6, MSRB2, MGAT4D, DENND1B, DGLUCY, TUBGCP2, CHAF1A, OSBPL3, AKT2, IQCE, CPQ, ELK4, MYL4, ARID1B, DNPEP, ARF1, UEVLD, CASP3, STRBP, SLC66A2, RNF181, ACOX1, DCTN4, GAL3ST4, TMTC4, ASB3, SEC14L3, AGPAT3, DAO, ZNF672, NME1, DPCD, QSOX2, FGGY, MTCH2, SERPINB1, SH3BGRL2, TMEM273, HLA-DPA1, BAG6, SFI1, SLC16A12, KIZ, PARD3, IKZF1, SLC45A4, GLCCI1, STARD9, CARD9, ITGA4, TBCK, ZNF701, EML4, PELI1, CCDC18, NSFL1C, APOBEC3A, ZNF100, SLC44A2, NQO2, CD33, MYBPC1, TMC8, SS18L1, ANKFY1, CHD9, SOBP, PKD1L2, TMOD1, HLA-E, TMEM50A, TMEM219, MTF2, VWF, SCLT1, ENTREP3, ABI1, PIAS1, ATP5PD, INSYN2B, TUBGCP3, TBC1D22A, SLFN14, PPP1R21, ANK1, USP6, CHKB, NEU3, ACSL3, TNS1, TMEM140, ZBTB37, FAM228B, MMD, TNFSF14, ARMC6, CASP8, LTB, RHOBTB3, CAP1, HPS1, LARP1B, STK4, RBMS3, CNIH3, BAHCC1, UGT3A2, FCGBP, SNUPN, TGM5, EXOC2, RAB11FIP4, JAG2, KIN, NCOR1, NCALD, ZNF66, PPP1R3B, RGS10, WWOX, FLI1, PARL, ZNF234, COPG2, TECPR2, PRKD3, NFIX, IP6K2, CEP63, RCL1, PCMT1, ZNF283, RIPOR2, ENDOV, MELK, ISG20, GNGT1, MEIS1, WRN, PLXNB2, LCLAT1, GRK5, IL6R, DHRS4, KIF27, DPF3, PLCD4, SPATA20, GSTM4, FAM111B, SLC19A1, ACTR3B, SLC18B1, TRIQK, SPATA45, CHFR, GPR135, SH2D6, UTS2, CDC27, PMM2, ACTN4, CYP2D7, TTC3, PELI2, ZMAT5, TAFA2, NCAPH2, ZNF180, LMBRD1, USP42, TMEM87B, PAG1, SUPT4H1, MTMR7, RASGEF1C, MLF1, GDI2, GLB1, PFKL, AFF4, SCAPER, NDRG3, PARVB, MYO6, GDF5, NIBAN1, CWF19L2, DYNC2I1, ZNF28, LSM6, RASGEF1A, RPIA, TMOD3, ACAP2, ZNF749, MRPL13, IRAG2, PTPRA, SIRT5, HMGN1, MYOM2, UBE2N, ERMAP, LYPLAL1, UBE2E3, JARID2, SRPK2, FANCA, IRAK3, TTF2, SUSD6, RALB, IFI16, PIP5KL1, XRCC4, PIK3C3, CMPK2, CCR2, IFITM3, NPEPL1, TXNL1, CDC14B, TNFAIP2, DCLRE1C, ITGB3, IRF2, ZNF837, SEC14L5, NOD1, PTER, MCTP2, RABL6, HAPLN3, SRRT, DRG1, GNAQ, ZNF254, DCBLD2, COL8A2, ZNF385B, NDUFB1, PBX4, DOCK3, GLT1D1, HECTD1, SEC62, RPN1, HEATR5A, MECR, PDS5A, ZNF200, IDNK, UQCC6, TSPAN16, GGA2, DLGAP1, TESPA1, MED27, MYO1F, THAP4, NCF2, SIPA1L1, HK1, LDLRAP1, KY, ACTL6B, LILRA2, NSUN6, TPP2, NELFB, ST3GAL5, DPYD, ITGAM, CCDC191, TNRC6A, DDX6, TBL1XR1, ZCWPW1, NOA1, CAB39L, GPCPD1, MRPS21, IFNGR1, PICALM, NADSYN1, MAST3, TAB1, ZNF600, PLXNC1, PRR5, AMACR, ADAP1, APOBEC3F, HELB, MAP3K14, FPR1, POC5, ABCC1, PPP1R12B, RAP1B, EIF4E3, ZDHHC2, SH3TC2, DCUN1D4, THAP8, TSPAN14, ACTR3C, KATNBL1, RAPGEF2, ANKRD17, GNL2, WNK1, CDC14A, SIK3, GNB5, CEACAM21, STX2, F2R, ANKRD33B, EXOC6, BLOC1S5, BTN3A3, HNRNPK, MUC17, GLUD1, PLCE1, MARCHF2, QTGAL, NCBP3, AP2S1, BNC1, YTHDC2, RSPRY1, CMTM4, H1-6, COG5, PHF11, USF1, GAPVD1, BICD1, GABARAPL1, OOSP1, EDC3, ARHGAP25, MPPE1, NME4, FBXL13, TOR1AIP1, UMAD1, CENPH, SERGEF, GARRE1, TBC1D5, PHF19, SPTA1, L3MBTL1, UVSSA, RHOH, SIDT1, SLC12A1, RAD50, GLYAT, LILRA5, AAK1, NT5C3A, STAU1, CSF3R, IFNAR2, UQCC2, BST2, CLEC16A, STYX, NECAB1, TBC1D17, MTHFS, MANSC1, ZFYVE21, ERO1B, FCRL1, TBC1D1, JAML, ARL4D, KAT6A, DAB2, PPP2R5C, PRMT5, ZNF613, TCF12, WWP1, SOD2, COPS7B, ZNF564, CHURC1, ARFGAP3, EPSTI1, FCRLA, STING1, SLFN12L, ZDHHC4, PRPF18, FN3KRP, ARMH3, TFPT, SMG6, FSD1L, UBA6, SVBP, STXBP1, KCNN1, DRAM2, LITAF, TMCO4, LTA4H, USP34, RBCK1, CASQ1, TMEM123, ZFYVE16, SOX6, ABCD3, SESN3, PDE4D, LCMT1, ELF2, ZNF506, ZNF738, MXI1, TESK2, COL23A1, PGS1, STAT5A, CRISPLD2, CCDC146, NEIL3, ERGIC1, TANGO2, SIRPA, CEP43, DDX19B, ESYT1, FYCO1, ZNF490, DOCK8, C4orf33, MAX, FBXO7, IL5RA, GINM1, UBR2, RAPSN, APLP2, GARS1, ZNF107, IQCB1, MIOS, NUP42, GSKIP, CMIP, KIF13A, PHACTR1, CTSZ, MTRR, ZKSCAN1, ZBTB48, OS9, USP8, AKNA, NDE1, AP3S2, INTS8, LMNB1, NRXN2, ASL, LLGL2, SLC22A23, REEP5, CKAP5, MEI1, CES1, C11orf24, RRP7A, MX2, KANSL1, ITPRIPL1, ICAM2, PDZK1IP1, TMEM156, PAK1, CEBPZOS, GLCE, IQGAP2, NCOR2, TUBGCP5, TMEM245, UPK2, RASSF3, SLC10A7, ANKRD12, ABRACL, ERAP2, SIL1, KIF15, AUH, TENT2, ARID1A, EXPH5, VASH2, RAF1, CUL3, CLEC1B, IMMP2L, NOP9, MGAT1, CCDC107, SNCAIP, INTS10, VNN1, AGBL2, MZT2A, POFUT2, SLC2A14, GBP7, KLB, LPCAT1, BPGM, COMMD10, FOLR3, CD209, TRAIP, LZIC, SAMD4B, MACF1, DDX11, ZXDC, STXBP4, PLCB2, ZFAND3, HAL

Column: 41467_2026_78816_MOESM1_ESM.xlsx-18_GWAS_Results-vep_most_severe_consequence_gene_id; 41467_2026_78816_MOESM1_ESM.xlsx-18_GWAS_Results-gene_symbol
Genes (11): ZPR1, APOE, APOA5, LUC7L, OPTN, HBZ, APOC1, ANGPTL8, WASHC1, LRMDA, DOCK6

Column: 41467_2026_78816_MOESM1_ESM.xlsx-19_GWAS_Replication-gene
Genes (7): ABCC4, CETP, BTNL9, PRPSAP1, CLNK, CREBRF, IL37

Column: 41467_2026_78816_MOESM1_ESM.xlsx-20_Colocalization_Results-qtl_gene; 41467_2026_78816_MOESM1_ESM.xlsx-20_Colocalization_Results-qtl_gene_symbol
Genes (74): TBC1D1, IGFLR1, MDC1, CD44, PHETA1, WDR1, H2BC3, DDRGK1, KATNBL1, KLF1, ZNF611, GNAS, MYOM1, MRPL3, FPR2, PI16, CD3E, MYL12A, NT5C2, SH3GLB1, SGK2, DNASE1, SIDT1, DDX11, ALS2, TSG101, ITGAD, REST, GCDH, ANKRD20A1, RSAD1, ITGAM, XRN2, IER5, FECH, ARPC5, ATP5PO, NFIX, DNASE2, CERS6, MDM4, STX17, MAP3K1, NAA35, DNAH8, HECA, ACTR1A, SH3PXD2A, SIRAL2, LUZP1, SNX19, CCNY, CD36, FRMD4A, LRATD2, ILRUN, DNAJC3, RALGAPA2, BRD9, PDE4DIP, LYN, ELK4, KIF19, CARM1, MINDY3, ABCC1, ATRN, MKI67, ARSB, MCF2L2, SLC9D1, SLC25A24, MAPKAPK5, RPH3A

Column: 41467_2026_78816_MOESM1_ESM.xlsx-20_Colocalization_Results-coloc_variant_vep_gene; 41467_2026_78816_MOESM1_ESM.xlsx-20_Colocalization_Results-coloc_variant_vep_gene_symbol
Genes (60): SLC68A1, WDR1, TMEM116, HECA, UEVLD, L3MBTL1, DNAJC3, ITPA, LYN, TBC1D1, FRMD4A, MCF2L2, SLC9D1, ARSB, NAA35, CCNY, NT5C2, SIDT1, ILRUN, ARPC5, HBZ, SMARCA4, SLC60A1, GLP1R, MKI67, NRM, SMC1B, KATNBL1, FHIT, CD44, MTCH1, REST, RPH3A, DDX11, TEX10, SNX19, CD36, LUC7L, FPR2, SAYSD1, DNMT3B, CD3E, ZNF83, PROSER3, SIRAL2, ATP5PO, GNAS, FECH, DNASE1, SLC25A24, ALS2, TNPO2, WASHC1, SYCE2, CBLL1, ACTR1A, ABCC1, DAND5, BRD9, NAA25
